Source: Rummagene, which extracts columns of genes from supplementary tables. Genes are given as human symbols even where the study used another organism, and not in the table's order.

Genes (259): GSTO2 COX6B1 COX7A2 LRP2 ATP2A2 SIRT2 NDUFB5 SLC39A6 COX7C CTSB ATP5MC1 CBS GSTM3 HMGCR ATP5PO NDUFS8 PON2 CYP19A1 DPYS NDUFS7 INPP5D MT-CO1 ALDH2 LGMN DBH NDUFB2 ATP5PD FDPS MT-CO3 EP300 COX8A DHCR24 GSTP1 WWOX NDUFB6 SDHD SERPINA1 NDUFS5 NAT2 GSTM1 NDUFB3 PNMT NDUFA2 PLA2G3 CYP46A1 SLC39A2 ATP5PB MYLK SLC39A5 SLC39A8 SDHB NOS3 PLCG2 NDUFA3 COX7A1 PPIF PON1 PLCB1 SLC25A5 UQCRC2 ABCA1 PLCB2 COX6B2 NDUFB10 PCK1 ARSB SLC2A14 SLC30A6 CLOCK NDUFB4 OARD1 UQCR11 COX4I2 IDUA ABCG1 SDHC SLC2A4 PLA2G4A NDUFB11 NDUFV2 PIK3R2 HMGCS2 NDUFA8 GSTO1 CALM1 NDUFB8 SLC39A4 MPO ATP5MC2 ABCG2 NDUFA12 NOS1 PIK3C3 ATP5F1A GPX1 HACD1 ENO1 ATP5F1E NDUFA5 UQCRQ NAT8 MT-ND2 F13A1 MT-ND4L CTSS FAS CTSD ATP2A3 AASDH HMOX1 UBE2I MT-ND5 COX5B PEMT ACHE IREB2 UQCRFS1 NQO1 MT-ND3 NDUFS3 CYC1 SLC39A14 MAOB SREBF1 HS3ST5 SLC39A7 ALOX5 DNM2 DNMT3B ATP5F1B ATP5F1C CHAT NAE1 UQCRH ATP2A1 NPC1 CYP11B1 CYP2D6 PIK3R3 NDUFA6 COX10 SOD2 SLC6A3 NDUFS6 SLC24A4 COXFA4 MGAT3 NDUFA13 PLCB4 ATP5PF CALM3 SLC25A6 STUB1 GAPDH PAICS COX7B2 MT-ND6 CALM2 PIK3CA MT-ATP8 NDUFS4 PTGS2 NDUFS1 PARP1 ATP5MC3 CTSH PIK3CB LPL CD36 PIN1 BCHE SGPL1 HSD17B10 PPID MTHFR SLC2A9 TPI1 NDUFA1 SLC11A2 NDUFS2 MT-ND4 MAOA NDUFC2 OTC FKBP1A PLCB3 APOE PPARA NDUFB7 COX5A F2 MT-ATP6 UQCRC1 LDLR UBE2D1 KAT8 MT-CO2 MTRR UQCR10 MTR DLD NDUFA11 SDHA SLC39A1 NDUFV1 HSPG2 HSD11B1 AMFR SLC6A4 ABCC2 MT-CYB NDUFC1 LIPA PPAT ATP5F1D SOD1 PIK3R1 PON3 DLST SLC39A10 COX6A2 PPP1R3B GAPDHS BCKDK RXRA SERPINA3 CH25H NOS2 COMT DGKB COX7B SLC25A4 NDUFA10 NDUFB1 COX6C MT-ND1 NDUFA9 MTHFD1L NDUFB9 APOC1 SLC2A13 NDUFV3 SLC19A1 TPP1 COX6A1 LIPC ACE DPYSL2 COX4I1 SLC39A3 UQCRB SOAT1 PIK3CD COX8C NDUFAB1 APOA1 APOC2 STAR PLD3
Column: 41540_2024_448_MOESM1_ESM.docx-1-Gene

Genes (245): BCKDK SREBF1 UQCR11 APOA1 NDUFA9 COX4I1 SLC6A3 PIK3CB NDUFA2 SDHC RXRA CD36 ATP5F1B COX5B FKBP1A PON1 BCHE MAOA NDUFC1 SDHD NDUFC2 COX6A1 NDUFS8 LRP2 AASDH F13A1 GSTP1 ATP2A1 NDUFV1 DPYSL2 SLC11A2 LGMN CTSD EP300 PLCB3 NDUFB7 NDUFB8 NAT8 LIPA MTHFD1L GSTM3 MGAT3 SLC39A6 TPP1 NDUFB6 PIK3CD ATP5F1D MTR PPARA ATP5PO UQCRC2 DBH CALM1 MTRR ALOX5 NAT2 HSPG2 NDUFA6 NOS3 FAS ATP5MC3 NDUFB9 MYLK SLC2A9 PLA2G3 CH25H CYP19A1 AMFR PIK3R1 ATP2A2 CYP46A1 COX10 GPX1 NDUFS4 COX4I2 NDUFB11 KAT8 COX8C NDUFB4 SOD1 HMGCS2 SDHB PIK3CA COX7A2 COX7C NDUFB1 SLC6A4 COX6B2 HSD17B10 NDUFA11 PON2 NDUFS6 SLC25A4 IREB2 PTGS2 DPYS SLC30A6 NDUFB5 NDUFS2 SLC2A14 APOC1 HMOX1 SLC24A4 STUB1 DNM2 NPC1 NQO1 NDUFS7 APOC2 TPI1 DLST GSTM1 MTHFR ACE SLC39A8 GAPDHS COX6B1 CTSH ARSB SLC25A6 NDUFA5 CYP11B1 ATP2A3 NDUFB10 PLCB1 ATP5F1A SLC39A2 COX7A1 OTC GAPDH ATP5MC2 PLCB2 UQCRFS1 LIPC CALM3 COX6A2 NDUFA8 DNMT3B PIK3C3 NDUFA3 COX7B PCK1 SLC39A4 ABCC2 CYC1 PPAT ALDH2 NDUFV2 NDUFA12 PIN1 CBS SLC19A1 UBE2D1 PON3 LPL PEMT MPO OARD1 FDPS SLC39A3 ATP5F1E ABCG2 COMT SERPINA3 HACD1 COXFA4 NDUFAB1 ENO1 DLD NDUFA1 SLC2A13 NOS1 PPID UQCRQ NDUFS5 SLC39A10 NDUFS3 DGKB PIK3R3 SERPINA1 F2 NDUFB2 PARP1 UQCRB GSTO2 CALM2 NOS2 COX7B2 NDUFA13 NDUFB3 ATP5PB HS3ST5 LDLR ATP5PF PLCG2 ATP5PD MAOB NDUFV3 NAE1 PLD3 PPP1R3B UQCRH INPP5D SLC39A7 ABCA1 NDUFS1 UQCRC1 PLCB4 CLOCK SLC39A5 COX5A SLC39A1 UBE2I CTSS COX8A PAICS ABCG1 COX6C NDUFA10 CHAT SLC25A5 SLC39A14 STAR HSD11B1 UQCR10 SGPL1 ATP5F1C CTSB ATP5MC1 PLA2G4A SDHA HMGCR ACHE APOE IDUA SOAT1 PNMT SIRT2 GSTO1 CYP2D6 PIK3R2 WWOX DHCR24 PPIF SLC2A4
Column: 41540_2024_448_MOESM1_ESM.docx-1-ENSEMBL_ID

Genes (72): FOSL1 PLCG1 SLC2A1 SDHA DOT1L FASN MAGEA2 CYP2C9 PIK3CB CYP4B1 SLC7A5 POLE SDHC POLK DNMT3A FH CYP27B1 RRM2 SETD2 FANCL CYP2A6 PARP3 UBE2C PARP2 PIK3C2G EZH2 SDHB FAS KMT2D EP300 RXRA SCD PIK3R1 INPP4B EGFR ACHE SDHD PIK3CA IDH1 PIK3R3 CYP2F1 PIK3C2B KL IDH2 LGSN TK1 GGT1 POLD1 MTAP PARP1 ANXA3 PIK3CD BARD1 MDM2 KMT2A PIK3R2 CYP17A1 PDK1 PLCG2 CBL HSD3B1 ABCC2 PTEN ABCB1 PRKN CREBBP PSAT1 TIPARP ALOX12B SLC67A1 NT5C2 FHIT
Column: 41540_2024_448_MOESM1_ESM.docx-2-Gene; 41540_2024_448_MOESM1_ESM.docx-2-ENSEMBL_ID

Genes (145): ABCG2 UQCRC1 COX8C COX5A ALOX5 UQCRC2 MT-CO1 UQCRB ATP5MC2 SDHD APOC2 COX4I2 CTSH HMOX1 NOS2 ATP5PF COX7C PCK1 COX5B SDHA HMGCR COX8A ATP5F1C HS3ST5 DHCR24 SLC2A13 CD36 OTC MAOA CTSS CHAT TPI1 NOS3 GSTO1 MTR PLCG2 PLCB1 CYP11B1 UQCR11 MGAT3 UQCRQ HSD17B10 ATP5MC1 MT-CO3 SGPL1 ATP5PD HACD1 COX6B2 COMT PON3 DPYS MT-ATP8 ATP5PO PLD3 SOD2 MPO LIPA ALDH2 ABCA1 COX7B CYP19A1 PLCB4 COX4I1 DPYSL2 ATP5F1E MTHFD1L ARSB DLST APOA1 ABCC2 UQCRFS1 UQCR10 LPL SOD1 CTSB HMGCS2 PPP1R3B UQCRH SLC24A4 GSTM3 PLA2G3 MYLK PLCB2 NPC1 ATP5F1D INPP5D PLCB3 NAE1 STAR ATP5F1B PEMT CYP46A1 IDUA ATP5MC3 NOS1 GAPDH ATP5F1A NQO1 MT-CO2 COX7A2 GAPDHS PLA2G4A PIK3C3 COX7A1 MTHFR COX6A2 SREBF1 COX6A1 ATP5PB SLC2A9 SOAT1 CYP2D6 PAICS CALM2 COX6C TPP1 CALM3 SDHC LIPC APOE GPX1 PTGS2 DGKB PPAT SERPINA1 CTSD FAS MT-ATP6 PNMT LDLR CALM1 GSTO2 SDHB SLC19A1 CH25H COX6B1 LGMN MT-CYB GSTM1 COX7B2 GSTP1 CYC1 FDPS DLD MAOB
Column: 41540_2024_448_MOESM1_ESM.docx-3-Gene_Symbol

Genes (119): PLCB4 PIK3C3 SLC39A10 FAS MAOA CALM3 MTHFD1L FDPS HSPG2 PLCB1 MAOB ACE CTSD GSTO1 HMOX1 SLC11A2 COMT APOA1 DPYSL2 PPAT NOS3 PLA2G4A SLC6A4 PLD3 SLC39A14 TPP1 NAE1 HS3ST5 IDUA SDHB LPL SLC2A9 GSTM1 MTR CTSH CTSB SLC39A2 NAT8 HSD11B1 CH25H SLC6A3 TPI1 BCHE SLC19A1 PAICS SLC39A5 SLC39A8 IREB2 SLC39A3 SOAT1 DLD CYP2D6 LRP2 NOS2 GSTP1 ENO1 PIK3CD CALM1 DHCR24 SLC39A6 HACD1 ARSB PLA2G3 PTGS2 SLC25A5 HMGCR PON3 CYP11B1 HMGCS2 SREBF1 PEMT ABCA1 LGMN SLC39A1 MTHFR GSTM3 ABCC2 SLC25A6 DLST SLC2A13 PIK3CA NOS1 PLCG2 SOD2 CYP19A1 CALM2 SDHA SOD1 ALOX5 ALDH2 ABCG1 INPP5D SDHD LIPC SDHC PLCB2 GPX1 SERPINA1 LDLR SERPINA3 CD36 NPC1 MPO AASDH CYP46A1 SLC39A4 SLC24A4 WWOX CTSS HSD17B10 PIK3CB ACHE DPYS LIPA ABCG2 SLC25A4 SLC2A4 GSTO2 PLCB3
Column: 41540_2024_448_MOESM1_ESM.docx-4-Gene_Symbol

Genes (49): KMT2A SETD2 PLCG1 IDH1 SLC7A5 RRM2 CYP17A1 PSAT1 PIK3C2B SLC2A1 IDH2 POLE PLCG2 FASN PIK3CA CYP2F1 ACHE PTEN KMT2D SDHA PIK3CB PIK3C2G GGT1 ALOX12B INPP4B EGFR POLK ABCC2 SDHD DOT1L CYP2C9 POLD1 CYP4B1 SCD PIK3R3 EZH2 MAGEA2 SDHC CYP2A6 HSD3B1 PDK1 PIK3R1 ABCB1 CYP27B1 SDHB PIK3CD KL NT5C2 PIK3R2
Column: 41540_2024_448_MOESM1_ESM.docx-5-Gene_Symbol

Paper: PMC11502818
